Paper: PMC9897493
Source: Rummagene, which extracts columns of genes from supplementary tables. Genes are given as human symbols even where the study used another organism, and not in the table's order.

Column: NIHMS1858219-supplement-Supplemental_Tables.xlsx-S2_Tox21_qHTS_assays-target_type_gene_official_symbol
Caption: epidemiologic associations of these pesticides with PD from the initial PEWAS are listed in **Supplemental Table 1**
Genes (20): AHR AR ATAD5 ATF6 CYP19A1 ESR1 HIF1A JUN NFE2L2 NFKB1 NR1H4 NR1I3 NR3C1 PPARD PPARG REV3L RORC RXRA TP53 VDR

Column: NIHMS1858219-supplement-Supplemental_Tables.xlsx-S6_KEGG_PD_hs0512_Pesticides-Unnamed_0
Caption: epidemiologic associations of these pesticides with PD from the initial PEWAS are listed in **Supplemental Table 1**
Genes (235): ADCY5 ADRM1 APAF1 ATF4 ATF6 ATP5F1A ATP5F1B ATP5F1C ATP5F1D ATP5F1E ATP5MC1 ATP5MC2 ATP5MC3 ATP5PB ATP5PD ATP5PF ATP5PO BAX BCL2L1 CALM1 CALM2 CALML3 CALML4 CALML5 CAMK2A CAMK2B CAMK2D CAMK2G CASP3 CASP9 COX4I1 COX4I2 COX5A COX5B COX6A1 COX6A2 COX6B1 COX6C COX7A1 COX7A2 COX7A2L COX7B COX7B2 COX7C COX8A COX8C COXFA4 CYC1 CYCS DAXX DDIT3 DRD1 DRD2 DUSP1 EGFR EIF2AK3 ERN1 GNAI1 GNAI2 GNAI3 GNAS GPR37 HSPA5 HTRA2 ITPR1 ITPR2 ITPR3 KEAP1 KIF5A KIF5B KIF5C KLC1 KLC2 KLC3 KLC4 LRRK2 MAOA MAOB MAP3K5 MAPK10 MAPK8 MAPK9 MAPT MCU MFN1 MFN2 MT-ATP6 MT-CO1 MT-CO2 MT-CO3 MT-ND1 MT-ND2 MT-ND3 MT-ND4 MT-ND5 MT-ND6 NDUFA1 NDUFA10 NDUFA11 NDUFA12 NDUFA13 NDUFA2 NDUFA3 NDUFA5 NDUFA6 NDUFA7 NDUFA8 NDUFA9 NDUFAB1 NDUFB1 NDUFB10 NDUFB11 NDUFB2 NDUFB3 NDUFB4 NDUFB5 NDUFB6 NDUFB8 NDUFB9 NDUFC1 NDUFC2 NDUFS1 NDUFS2 NDUFS3 NDUFS4 NDUFS5 NDUFS6 NDUFS7 NDUFS8 NDUFV1 NDUFV2 NDUFV3 NFE2L2 PARK7 PINK1 PPIF PRKACA PRKACB PRKN PSMA1 PSMA2 PSMA3 PSMA4 PSMA5 PSMA7 PSMA8 PSMB1 PSMB2 PSMB3 PSMB4 PSMB5 PSMB6 PSMB7 PSMC1 PSMC2 PSMC4 PSMC5 PSMC6 PSMD1 PSMD11 PSMD12 PSMD13 PSMD14 PSMD2 PSMD3 PSMD4 PSMD6 PSMD7 PSMD8 PSMD9 RRAD SDHA SDHB SDHC SEM1 SEPTIN5 SLC11A2 SLC18A1 SLC18A2 SLC25A4 SLC25A5 SLC39A1 SLC39A11 SLC39A14 SLC39A2 SLC39A3 SLC39A4 SLC39A5 SLC39A6 SLC39A7 SLC39A8 SLC39A9 SLC6A3 SNCA SNCAIP SOD1 TH TP53 TRAP1 TUBA1A TUBA1B TUBA3E TUBA4A TUBA8 TUBB TUBB2A TUBB2B TUBB3 TUBB4B TUBB6 TXN TXN2 UBA1 UBA52 UBA7 UBB UBC UBE2G1 UBE2G2 UBE2J1 UBE2J2 UBE2L3 UBE2L6 UCHL1 UQCR10 UQCR11 UQCRB UQCRC1 UQCRC2 UQCRFS1 UQCRH UQCRQ VDAC1 VDAC3 XBP1
